Gene lists read by software from the paper's tables and supplementary files (Rummagene). Names were converted to human gene symbols, whatever the organism studied; row order is not kept.

Genes (8): A4GALT, AVP, FBXO3, GAPDH, PFKM, RPE, TKT, TPI1
Column: Data_Sheet_2.XLS-Figure_6-Gene_name_Abbreviation
Caption: quantitive PCR (qPCR) (Yang et al., 2019). The primers for qPCR was shown in **Supplementary Table 1**  Click here for additional data file

Paper: PMC9425035
